Paper: PMC12446535
Gene lists read by software from the paper's tables and supplementary files (Rummagene). Names were converted to human gene symbols, whatever the organism studied; row order is not kept.

Column: mmc1.docx-1-Gene
Genes (20): AKT1, ARID1A, ARID5B, ATM, BCOR, CCND1, CTCF, CTNNB1, ESR1, FBXW7, FGFR2, KRAS, PIK3CA, PIK3R1, PTEN, SOX17, SPOP, TP53, U2AF1, ZFHX3

Column: mmc1.docx-2-Gene
Genes (15): AKT1, ARID1A, ARID5B, BCOR, CTCF, CTNNB1, FBXW7, FGFR2, KRAS, PIK3CA, PIK3R1, PTEN, SOX17, SPOP, ZFHX3

Column: mmc1.docx-4-Gene1
Genes (11): ARID1A, ATM, ESR1, FGFR2, NFE2L2, PIK3CA, PIK3R1, PTEN, SOX17, SPEN, U2AF1

Column: mmc1.docx-4-Gene2
Genes (11): APC, BCOR, CCND1, CTCF, FBXW7, KRAS, PIK3CA, PIK3R1, PTEN, SOX17, ZFHX3

Column: mmc1.docx-5-Gene
Genes (30): AKT1, APC, ARID1A, ARID5B, ATM, BCOR, CCND1, CIC, CTCF, CTNNB1, CUX1, ESR1, FBXW7, FGFR2, KRAS, MAP3K1, NFE2L2, NRAS, NSD1, PIK3CA, PIK3R1, PPP2R1A, PTEN, RNF43, SOX17, SPEN, SPOP, TP53, U2AF1, ZFHX3
